Paper: PMC6614401
Gene lists read by software from the paper's tables and supplementary files (Rummagene). Names were converted to human gene symbols, whatever the organism studied; row order is not kept.

Column: 41467_2019_10598_MOESM7_ESM.xlsx-Sheet1-Unnamed_2
Caption: 0.01 that satisfied the Bonferroni significance threshold of PeQTL < 1.6 × 10–10 (i.e., 0.0**5**)  Supplementary Data 5
Genes (713): ZNF275, SPANXC, INTS6L, MSN, FAM50A, MAGEB3, TMEM255A, ENOX2, DDX3X, OR13H1, TAF9B, CRIPTO3, MBTPS2, GLUD2, USP27X, ACSL4, MAGEA2, PUDP, TBL1X, RP2, LUZP4, PPP1R2C, VBP1, RBM3, MOSPD1, AP1S2, NDP, KLHL15, OPN1MW, YIPF6, TMEM47, AWAT1, SPIN2B, KLHL34, BEX1, NXF2B, CDK16, TEX13A, FAAH2, SLC25A43, ARR3, FRMD7, HNRNPH2, CT47A1, HCCS, AR, VAMP7, GAGE12I, HTR2C, TSPYL2, LDOC1, DACH2, ZCCHC13, XAGE3, STS, PIN4, PFKFB1, TMEM35A, GPC4, GPC3, SSX7, ACE2, BRS3, FAM47C, GLRA2, LHFPL1, ABCB7, ZXDA, MAGED2, AKAP17A, GAGE12G, PPP2R3B, SMARCA1, NUP62CL, SLC6A8, MID1, GSPT2, OTUD6A, STK26, RAB41, NONO, PABPC1L2B, PRICKLE3, H2BW2, ZNF185, CTPS2, PQBP1, ATP6AP2, RAB39B, NAA10, CT47A6, FOXP3, ZCCHC12, ELK1, VSIG4, TBC1D8B, ZNF630, F8A1, CYSLTR1, SPANXN5, RTL9, PLAC1, RLIM, OFD1, ARHGEF6, BEX2, TSPAN7, CLCN4, ZNF280C, CXCR3, SLC16A2, ITM2A, PPP4R3C, PAGE1, ARMCX1, ZMAT1, PDZD11, NKAP, CFP, VGLL1, RHOXF2B, TCEAL5, MAP3K15, SLC25A5, GAGE1, CHRDL1, RAB33A, PRAF2, MAGEB10, L1CAM, SPACA5, FRMPD3, POF1B, CD40LG, FAM9A, GDI1, TLR7, SNX12, H2BW1, GRPR, HS6ST2, NXT2, EBP, RBM10, NLGN4X, CSAG1, RPS6KA3, PDK3, ARMCX4, PORCN, PDHA1, BMP15, TBX22, USP11, ZNF449, MAGEB6B, TMSB15A, AMOT, CD99L2, CT47A7, NALF2, SLITRK2, DHRSX, DMD, LAMP2, MAP7D3, XIAP, CSAG2, PDZD4, IKBKG, HSD17B10, STARD8, LRCH2, PLS3, CTAG1B, OPN1LW, RPS6KA6, ARMCX2, BTK, FMR1NB, NOX1, CSTF2, MAGEA1, CRLF2, ADGRG4, SCML1, SPIN2A, SOWAHD, CTAG2, EGFL6, GLA, TAB3, RTL8A, USP9X, MTM1, PSMD10, MID2, TCEAL9, KCNE5, MXRA5, MAGEB1, SPIN4, BGN, EIF2S3, EMD, DDX53, PGK1, SPANXN3, IDH3G, GPRASP1, KLHL4, NAP1L2, PLXNA3, FTSJ1, EDA2R, RPL10, PCSK1N, ITIH6, UBL4A, TNMD, VEGFD, PAGE5, POLA1, NLGN3, ZNF81, MAGEA3, PRPS1, SH3KBP1, ATP11C, CCDC120, MCTS1, SATL1, CCDC22, XAGE2, RPA4, HCFC1, TRMT2B, CT45A5, TCEAL4, H2AB3, CLCN5, FOXO4, PIGA, ASB11, ARSH, ARHGAP4, TEX28, MTMR8, CITED1, LAS1L, GDPD2, NRK, WDR45, GATA1, TMLHE, YY2, UPRT, TSC22D3, ABCD1, TFE3, ZDHHC9, PABIR3, NSDHL, PIR, ARHGAP6, ARSD, ASMTL, IL13RA2, PASD1, UBE2NL, ZXDB, RBM41, GPRASP2, CPXCR1, LONRF3, SSX5, SPANXN2, NDUFA1, ZNF182, FHL1, IL3RA, GABRE, MAGEH1, PCDH11X, TCEAL2, UXT, RAB9B, NXF2, DKC1, MAGEA9B, ARSF, ASB12, ARHGEF9, SSX4B, AFF2, UBQLN2, SRPX, DCX, DCAF8L2, CSF2RA, WAS, CHIC1, TRPC5, CETN2, RTL5, RPS4X, TIMP1, NUDT10, ANOS1, VCX, NAP1L3, ELF4, RAB40A, LANCL3, CT45A1, GCNA, GNL3L, MAGEB16, SUV39H1, MAGEB4, ARSL, SLC35A2, ADGRG2, RTL8B, CTAG1A, MMGT1, MAGEB6, MAGEA11, CNKSR2, FMR1, MAOB, F9, PNPLA4, MAGEC1, MBNL3, VCX2, ZNF711, RTL3, GRIA3, EFNB1, PIM2, GPKOW, DIAPH2, KCND1, MAGED4B, PLCXD1, DLG3, TREX2, ZC3H12B, ACTRT1, PCDH19, FANCB, MAGEE1, SLC9A7, MED14, MAGEB2, GK, MSL3, RPGR, TAF7L, OTUD5, FTHL17, DYNLT3, SPACA5B, TRO, PCYT1B, TIMM17B, HDAC8, MORF4L2, PJA1, TFDP3, ZMYM3, MAGEC2, DUSP9, COX7B, MCF2, VCX3B, GYG2, FGF16, BCORL1, GTPBP6, BRCC3, ZDHHC15, XAGE5, RPL39, TCEAL1, LPAR4, NKRF, SSX3, TIMM8A, FATE1, P2RY4, CYLC1, AVPR2, KIF4A, DGKK, TCEAL3, GPM6B, XK, MAGEA10, APEX2, GAGE4, SPANXN1, THOC2, MECP2, BEX5, SCML2, HTATSF1, HMGN5, BCAP31, SMS, SSX4, ARMCX3, NDUFB11, IL2RG, FAM9C, TAF1, ZBTB33, H2AB2, VCX3A, OPHN1, XAGE1B, RBBP7, TMEM31, SYTL4, CDX4, F8A3, MAGEA9, RAP2C, C1GALT1C1, ALAS2, RTL8C, MED12, CHM, CCNQ, PHKA1, VCF2, TMEM185A, TCEAL6, TLR8, IL1RAPL1, ARAF, PRRG3, TENM1, HDX, SLC9A6, NR0B1, GAB3, PAGE2, CLTRN, WDR13, SHROOM4, HMGB3, APOO, PHKA2, FLNA, PAGE4, MAOA, MAGT1, GRIPAP1, ATP2B3, CACNA1F, UBA1, PNMA6A, HPRT1, BRWD3, HSFX1, CLDN2, MAGED1, WNK3, SSX1, ZIC3, TCEAL7, BEX3, SLC25A53, KLHL13, SH3BGRL, SYAP1, AMELX, ESX1, USP51, PABIR2, ATXN3L, IGBP1, PHF6, IRS4, RNF113A, SPANXN4, CCNB3, GEMIN8, SPANXA1, GPRASP3, AKAP14, FAM3A, PAGE3, ERCC6L, NUDT11, OTC, SASH3, MAGEC3, MID1IP1, MAGEA2B, GLOD5, SSX2, COL4A5, MAGEA4, MOSPD2, POU3F4, ATP6AP1, FRMPD4, PAK3, MAGEA12, RGN, TRAPPC2, GJB1, PABPC5, SLC7A3, GUCY2F, G6PD, OGT, SPANXB1, TENT5D, MAGEB18, CT45A6, RBMX, FUNDC1, MAGEA8, GAGE5, H2AB1, MTCP1, RNF128, ZRSR2, NHS, P2RY8, TCEAL8, ASB9, GPR174, PRPS2, PHEX, TMEM164, IQSEC2, HDAC6, MAGEE2, PPEF1, IGSF1, RRAGB, STAG2, TSPAN6, MPP1, CA5B, SLITRK4, SYP, CUL4B, SYN1, MAMLD1, PLP1, AIFM1, ACOT9, GPR143, RAI2, RAB9A, PWWP3B, SPANXA2, SHROOM2, S100G, ATP1B4, SH2D1A, CBLL2, ZC4H2, BMX, AKAP4, RHOXF1, TBC1D25, GAGE8, APOOL, COL4A6, TEX11, UTP14A, NXF3, RS1, GAGE7, SLC10A3, ZNF41, CLIC2, FAM120C, ZNF157, PPP1R3F, KRABD4, PGAM4, PNMA3, CENPI, KLF8, FUNDC2, NHSL2, PRDX4, AMMECR1, IRAK1, NEXMIF, ATG4A, RENBP, ARX, FAM9B, CASK, P2RY10, PLP2, SLC6A14, GPR173, DUSP21, ZFX, SLC25A14, FGF13, SPRY3, GPR82, KDM5C, TMSB4X, SAGE1, FGD1, BEX4, KIAA1210, XG, MTMR1, HAUS7, ZNF75D, EFHC2, PAGE2B, TSR2, MAGEA6, XKRX, PRRG1, AWAT2, CNGA2, HUWE1, MAGEB5, DOCK11, SSR4, WDR44, ARMCX6, SMPX, PNCK, SAT1, PGRMC1, UBE2A, DCAF8L1, GAGE2C, CHST7, DCAF12L1, FAM156A, PLXNB3, GABRA3, CSAG3, DNASE1L1, EIF1AX, DRP2, LAGE3, ITGB1BP2, FOXR2, GPR101, PHF8, IL1RAPL2, ALG13, REPS2, CDKL5, F8, RTL4, UPF3B, FAM47B, RIBC1, JADE3, DGAT2L6, SOX3, SMC1A, NYX, AGTR2, GPR34, SPIN3, GABRQ, EDA, APLN, TEX13B, WWC3, IDS, ARMCX5, DCAF12L2, GAGE6, KDM6A, ZBED1, SLC38A5, MORC4, SRPX2, HEPH, SYTL5, ATP7A, PRKX, SERPINA7, VSIG1, RAB40AL, IL13RA1, USP26, RPL36A, BCOR, ATRX, ASMT, FAM133A, OCRL, FAM47A, MAP7D2, SRPK3, SHOX, ARL13A, RBMX2, XPNPEP2, ERAS, GPR119

Column: 41467_2019_10598_MOESM11_ESM.xlsx-Sheet1-Unnamed_1
Caption: 18 genes (tagged by 20 probes) that are significantly (PSMR < 3.0 × 10–5 (0.05/163**9**)  Supplementary Data 9
Genes (18): PJA1, PRKX, HSD17B10, PBDC1, ZNF275, ZBTB33, LAGE3, MED12, ITM2A, CYSLTR1, TCEAL4, ARHGEF6, CHST7, RPS6KA3, MORF4L2, MAGEE1, TRO, BEX5

Column: 41467_2019_10598_MOESM11_ESM.xlsx-Sheet1-Unnamed_26
Caption: 18 genes (tagged by 20 probes) that are significantly (PSMR < 3.0 × 10–5 (0.05/163**9**)  Supplementary Data 9
Genes (9): RPS6KA3, SMC1A, CYSLTR1, ITIH6, SLC9A7, TCEAL3, LAGE3, MORF4L2, TMEM255A

Column: 41467_2019_10598_MOESM3_ESM.xlsx-Sheet1-Unnamed_13
Caption: We applied conditional and joint association analysis (GCTA-COJO)2**1**  Supplementary Data 1
Genes (39): DMD, SHOX, OPHN1, TSPAN6, SYTL4, HUWE1, SPIN2A, PHF6, SLC9A7, STARD8, PLAC1, SRPX, DACH2, PJA1, SLC38A5, ATP7A, EBP, TCEAL4, TKTL1, ARMCX4, ARHGAP4, THOC2, ZNF275, SHROOM2, GNL3L, FRMD7, FRMPD4, PLS3, ZIC3, ATRX, MAP7D3, MAMLD1, TMEM255A, RPS6KA6, PAK3, GRIPAP1, RBBP7, NDP, AR

Column: 41467_2019_10598_MOESM5_ESM.xlsx-Sheet1-Unnamed_16
Caption: We applied conditional and joint association analysis (GCTA-COJO)**2**  Supplementary Data 3
Genes (66): IL1RAPL2, ATP7A, PJA1, ITM2A, SLC25A6, SMARCA1, SH3KBP1, DMD, PIN4, PAK3, SMC1A, CHST7, SHROOM2, SYTL4, ZNF275, MAP7D2, THOC2, GLOD5, GNL3L, PLAC1, COL4A5, SRPX, PIR, FHL1, SMPX, SHOX, ZBTB33, FLNA, RTL9, DACH2, DIAPH2, TSPAN6, ZIC3, KRABD4, TMEM255A, FRMD7, HS6ST2, GPR173, KDM5C, ADGRG4, SLC25A5, STARD8, ELF4, FRMPD4, PLS3, ARHGAP4, P2RY8, IL13RA1, ARMCX4, RPS6KA6, CLCN5, TSPAN7, MAMLD1, RBBP7, XIAP, PGK1, ZNF674, SLC9A7, FOXO4, WWC3, ATRX, TCEAL4, IGSF1, STAG2, TBL1X, OPHN1

Column: 41467_2019_10598_MOESM6_ESM.xlsx-Sheet1-Unnamed_2
Caption: satisfied the Bonferroni significance threshold of PeQTL < 1.6 × 10–10 (i.e., 0.05/(1639 × 190,2**4**)  Supplementary Data 4
Genes (714): TSPAN7, POU3F4, ERCC6L, TCEAL5, TMEM31, ACTRT1, TBX22, ZRSR2, KLHL13, GABRA3, GAGE12G, GJB1, MAGEH1, TSPAN6, SPANXB1, MTMR8, PSMD10, OPN1MW, RPA4, BEX1, SLC16A2, TSR2, ARHGAP6, PHKA1, IRAK1, OFD1, IL13RA2, GAGE8, RAI2, SLC35A2, EGFL6, BRS3, NKRF, FLNA, RBM3, SCML1, VSIG4, CLDN2, PRICKLE3, PHKA2, SERPINA7, DUSP21, GUCY2F, GPR173, TCEAL1, GNL3L, HSFX1, PRPS1, RTL5, VAMP7, MAGEB6B, AWAT2, NKAP, NONO, NR0B1, SSX7, ENOX2, LUZP4, SPANXN1, APOO, ARSF, CFP, SMS, HTATSF1, PABPC1L2B, AKAP4, NLGN3, ZC4H2, SLC6A8, ELF4, HDX, RPS6KA6, H2AB2, SHOX, SPACA5, RP2, ARSL, ZXDA, WDR44, TCEAL7, SEPTIN6, OTUD6A, KLHL15, SPIN4, RNF128, PORCN, NLGN4X, PCYT1B, MED12, TCEAL4, SSX4B, VCF2, WWC3, RBBP7, STS, H2BW2, SUV39H1, IKBKG, CDX4, CTAG2, PFKFB1, SASH3, SLC9A6, ATRX, PHF8, TBC1D8B, REPS2, ARMCX4, MORC4, PDZD11, NAP1L3, LAGE3, GPRASP3, GPR34, HEPH, G6PD, ZFX, HCFC1, CLIC2, CSAG3, TIMM8A, VCX3B, ITIH6, TFDP3, FAM47C, ESX1, DCAF12L2, CYSLTR1, VCX2, XG, PABPC5, GAGE4, MAP7D3, GPC3, APEX2, MAGEA9B, SPANXC, SRPK3, PGK1, XKRX, SSX1, TRPC5, MAGEB6, RTL9, KIAA1210, RTL8A, ZBTB33, HSD17B10, RBM41, SPANXN3, TENT5D, DMD, NUP62CL, TAF7L, BMX, TNMD, RBMX, TMEM255A, MOSPD2, GLOD5, ZDHHC9, GAB3, ATXN3L, TMLHE, ZNF81, NRK, ZIC3, NHS, RPS6KA3, AMELX, SSX2, OCRL, GRIPAP1, GAGE5, FAM50A, VEGFD, AGTR2, DOCK11, COL4A5, APOOL, GAGE12I, DCAF8L2, DACH2, KLF8, MORF4L2, SH2D1A, CLTRN, NEXMIF, FAM9A, CRLF2, NXF3, CTPS2, TLR7, CDKL5, ARHGAP4, ARHGEF9, GABRQ, GABRE, EDA2R, AMMECR1, MAGEA12, FGD1, SH3KBP1, EIF1AX, ANOS1, GAGE7, PRDX4, PNMA6A, FAM156A, TCEAL8, MCTS1, CSTF2, ADGRG4, CT45A5, COX7B, MTMR1, NOX1, GPRASP2, AFF2, FGF13, CCDC22, RTL4, ERAS, BEX3, MMGT1, FANCB, GPM6B, LAMP2, PLCXD1, USP26, PRAF2, COL4A6, PQBP1, SAT1, SPIN3, FRMPD3, GLRA2, TAB3, ZMYM3, GPKOW, FMR1NB, MOSPD1, SRPX2, PPEF1, SMARCA1, LPAR4, SLC38A5, MAGEA11, PNCK, RPGR, ZNF280C, PAGE3, F9, DHRSX, BEX2, USP27X, WDR45, F8, TMEM164, CUL4B, LRCH2, DCAF8L1, RPL10, GLA, TENM1, MTM1, DNASE1L1, MECP2, CITED1, AWAT1, SPANXA2, SPACA5B, ACE2, ATP6AP1, MAGEB1, SOWAHD, P2RY10, BCAP31, CHRDL1, DLG3, FUNDC1, RAB9B, RAB41, PIGA, FAAH2, CTAG1A, CSF2RA, EMD, XPNPEP2, CD40LG, CCNQ, WAS, CLCN4, IL1RAPL1, SLITRK4, ZDHHC15, SYTL5, HMGB3, ZXDB, PLP1, TBL1X, MAGEA8, SPANXN4, CASK, ZNF75D, MAGEA6, IGSF1, MAGEC1, ARMCX6, BEX5, DYNLT3, PIM2, TCEAL2, SHROOM4, PRKX, PDHA1, ABCB7, MCF2, LONRF3, CBLL2, SPIN2B, SPANXN5, TCEAL3, CYLC1, CHIC1, SMPX, PPP4R3C, JADE3, TFE3, KDM5C, IL13RA1, F8A3, UPRT, ABCD1, TMEM47, HAUS7, ZNF185, ARHGEF6, GDI1, XAGE3, NXF2B, RIBC1, ARMCX2, C1GALT1C1, TSPYL2, TRAPPC2, KLHL34, GPR101, AMOT, MAGEB16, OPHN1, UBE2NL, NAP1L2, CNGA2, NUDT10, CTAG1B, OTC, FATE1, FAM120C, GPC4, CPXCR1, ZNF182, EDA, CENPI, NDUFA1, HNRNPH2, UPF3B, DGKK, RPL39, SPANXN2, TMEM35A, GDPD2, ZCCHC13, ITGB1BP2, GPR82, MSL3, XAGE5, ASMTL, MAGEC3, NSDHL, PPP2R3B, ZNF449, TAF9B, FOXR2, AP1S2, UBL4A, ZNF157, RTL3, IDS, PLXNA3, PLXNB3, SATL1, GAGE6, ARMCX3, FAM47B, CACNA1F, LDOC1, FUNDC2, SOX3, RAB39B, MAGEA2B, TSC22D3, GCNA, IGBP1, PRRG3, POF1B, TRMT2B, PLS3, FOXP3, PAK3, ZNF630, MAGEA10, OPN1LW, NHSL2, RAB40AL, INTS6L, SSR4, BCOR, MAGED2, FOXO4, EFHC2, KDM6A, IQSEC2, APLN, SPIN2A, PHEX, HPRT1, SH3BGRL, NYX, ARSD, ADGRG2, MAGEA9, PCDH19, H2AB3, THOC2, MAGEB4, AIFM1, CA5B, MAP3K15, MID1IP1, SSX4, ARMCX1, CXCR3, H2BW1, IL1RAPL2, GAGE2C, FRMD7, SLC25A14, MAP7D2, RBMX2, UBQLN2, ALG13, PAGE5, RPL36A, TEX28, GATA1, UXT, SNX12, CT47A6, STAG2, MAGEE1, MSN, SSX3, PPP1R2C, STARD8, PIN4, ATP2B3, CNKSR2, YY2, CRIPTO3, TMSB4X, WNK3, CHM, TIMM17B, P2RY8, ALAS2, MID1, PRPS2, TLR8, RENBP, CSAG2, SHROOM2, GPR174, FAM9B, GPR119, H2AB1, GLUD2, SCML2, P2RY4, CHST7, SRPX, PLP2, MAOB, PWWP3B, TEX11, ARR3, ASMT, MAGED4B, IL3RA, FGF16, NUDT11, BGN, SLC9A7, VCX3A, L1CAM, MAGEB10, ZMAT1, NALF2, TMSB15A, DGAT2L6, TEX13A, ASB11, ARAF, RGN, CD99L2, BRCC3, ZCCHC12, FHL1, OGT, ACSL4, OR13H1, CSAG1, NDP, POLA1, SYTL4, DDX53, TREX2, TCEAL9, PGAM4, STK26, GPR143, MAGEB3, ZBED1, FTHL17, SLITRK2, AKAP17A, SPRY3, PCDH11X, PGRMC1, VSIG1, DIAPH2, USP9X, CT45A6, RTL8C, PAGE2B, MID2, MAOA, WDR13, DCAF12L1, SSX5, OTUD5, KRABD4, CETN2, HS6ST2, LANCL3, UTP14A, MAGEA3, PUDP, LHFPL1, CT45A1, VBP1, HCCS, DUSP9, ATP1B4, SLC7A3, RTL8B, USP51, FAM133A, ATP6AP2, FTSJ1, GYG2, PNPLA4, SPANXA1, ITM2A, PAGE2, SYN1, PJA1, ARSH, USP11, MAGEE2, VGLL1, CCDC120, ZC3H12B, IDH3G, PASD1, YIPF6, ZNF711, SYP, MPP1, AKAP14, PDK3, MBNL3, GSPT2, BTK, MXRA5, PRRG1, CLCN5, DKC1, AR, BMP15, ZNF41, MED14, HMGN5, TRO, MBTPS2, HDAC8, CT47A7, MAGEA2, GAGE1, S100G, ELK1, FRMPD4, BCORL1, ATP7A, XAGE2, XK, RBM10, UBE2A, MAGEB2, GEMIN8, MAGEB5, SAGE1, RNF113A, LAS1L, HTR2C, SLC25A43, RAB9A, NXF2, TIMP1, MAGT1, KLHL4, BRWD3, RPS4X, ARX, GTPBP6, RRAGB, NAA10, ARL13A, SLC10A3, NDUFB11, DCX, PABIR3, ZNF275, RAP2C, TCEAL6, MAGEA1, CCNB3, IRS4, VCX, DRP2, PIR, F8A1, FAM47A, IL2RG, ASB12, PNMA3, EIF2S3, PPP1R3F, GRIA3, MTCP1, HUWE1, KIF4A, MAGEC2, PABIR2, AVPR2, PLAC1, GPRASP1, FMR1, RHOXF2B, RAB33A, MAGEB18, KCND1, ARMCX5, BEX4, RAB40A, FAM3A, TAF1, MAGEA4, MAMLD1, PHF6, ACOT9, SYAP1, UBA1, ASB9, GRPR, MAGED1, SMC1A, KCNE5, RLIM, CDK16, RS1, SLC25A53, HDAC6, EFNB1, SLC25A5, TMEM185A, ATG4A, ATP11C, PAGE1, GK, TBC1D25, EBP, DDX3X, TEX13B, XIAP, SLC6A14, PDZD4, XAGE1B, RHOXF1, PCSK1N, FAM9C, CT47A1, NXT2, PAGE4

Column: 41467_2019_10598_MOESM12_ESM.xlsx-Sheet1-Unnamed_1
Caption: identified 18 genes (tagged by 20 probes) that are significantly (PSMR < 3.0 × **10**)  Supplementary Data 10
Genes (13): PJA1, PDK3, STEEP1, MAGEE1, CYSLTR1, ZNF275, BEX5, FAM3A, TRO, CHST7, ZBTB33, TCEAL4, HSD17B10

Column: 41467_2019_10598_MOESM12_ESM.xlsx-Sheet1-Unnamed_26
Caption: identified 18 genes (tagged by 20 probes) that are significantly (PSMR < 3.0 × **10**)  Supplementary Data 10
Genes (6): TMEM255A, STEEP1, CYSLTR1, SMC1A, SLC9A7, ZNF275

Column: 41467_2019_10598_MOESM4_ESM.xlsx-Sheet1-Unnamed_13
Caption: We applied conditional and joint association analysis (GCTA-COJO)**2**  Supplementary Data 2
Genes (24): SLC9A7, P2RY8, DACH2, SRPX, PLAC1, STARD8, ATRX, SHOX, JADE3, ATP7A, TMEM255A, ARHGAP6, ARHGEF6, SMARCA1, DMD, PJA1, GPC3, FHL1, IL13RA1, SLC25A5, AIFM1, FOXO4, CAPN6, POLA1
